Paper: PMC9639636
Source: Rummagene, which extracts columns of genes from supplementary tables. Genes are given as human symbols even where the study used another organism, and not in the table's order.

Column: ACN3-9-1838-s001.docx-0-Gene
Caption: most studied genes for both COVID‐19 and ME/CFS are presented in Tables S3 and **S4**  Table S4. The most studied genes in ME/CFS patients  Click here for additional data file
Genes (18): TNF, HLA-C, MAP7, SERPINA5, TRPM3, ZNF75D, SLC6A4, HLA-DQA1, PPEF1, CHRNB4, RMDN2, COMT, HLA-DRB1, ADRA1A, NR3C1, HLA-DQB1, TRA, CCDC7

Column: ACN3-9-1838-s003.docx-0-Gene
Caption: results. The most studied genes for both COVID‐19 and ME/CFS are presented in Tables **S3**  Table S3. The most studied genes in COVID‐19 patients  Click here for additional data file
Genes (13): ACE, HLA-DRB1, XCR1, ACE2, ABO, IFITM3, APOE, FURIN, TLR7, IFNAR2, VDR, HLA-B, TMPRSS2
